Paper: PMC12391341
Gene lists read by software from the paper's tables and supplementary files (Rummagene). Names were converted to human gene symbols, whatever the organism studied; row order is not kept.

Column: 41598_2025_Article_17308.nxml-Table_2-Target_gene
Genes (11): MX1, ISG15, IRF7, IRF1, RSAD2, STAT1, STAT2, OAS1, IRF9, GAPDH, ISG20
